Paper: PMC5121322
Gene lists read by software from the paper's tables and supplementary files (Rummagene). Names were converted to human gene symbols, whatever the organism studied; row order is not kept.

Column: main.nxml--Disease
Genes (8): CAPN3, CNBP, DMPK, DYSF, FKRP, MATR3, OCA2, PABPN1
